Paper: PMC5391303
Gene lists read by software from the paper's tables and supplementary files (Rummagene). Names were converted to human gene symbols, whatever the organism studied; row order is not kept.

Column: v1.xml-Table_1-Kinase
Genes (21): BTK CSF1R CSK FER FGR FLT3 FRK FYN HCK JAK1 JAK2 LCK LYN NEK2 PLK1 PTK6 RET RIPK2 RPS6KA1 SRC SYK
